Paper: PMC13575156 (part 15 of 18)
Source: Rummagene, which extracts columns of genes from supplementary tables. Genes are given as human symbols even where the study used another organism, and not in the table's order.

Column: 42003_2026_10802_MOESM9_ESM.xlsx-tsVZ_e28vse37_results-Unnamed_11
Genes (1955): KCNIP1, ACP2, TMIE, TBC1D16, PHF24, KCND2, SLC26A11, P2RY12, NEUROD2, LRRC75B, PLSCR4, PPARGC1A, CD93, KALRN, MFSD8, HTR1A, SERPINA1, PPP1R16B, FOS, FBXW7, TMEM127, PIK3R3, FCGR1A, PDK4, MT3, PPP1R1B, ATP6V1D, SGIP1, CAMK2G, RHOV, SPRN, ADGRL4, ARHGAP24, TMEM234, RASGRP1, ZNF25, KDELR3, HAS2, RBFOX2, SLC25A27, TSPYL5, PRICKLE2, CTSD, DPYSL5, ELOVL3, OLIG2, CALM1, KCNIP4, FOXP4, VAT1, LRRC74B, HARBI1, ARMCX3, CALN1, SYT2, EDAR, PRDM8, MGST2, CD28, DBNDD1, RPL26, DISP2, USP22, SLC17A6, RARRES2, ELOVL4, ISCA2, BMP3, MGST3, FAM78B, AKAP6, OSBPL6, RBP1, CFL1, OSBPL5, FLYWCH2, C1QTNF3, ITGA3, MEGF11, DIPK1A, MSANTD1, HID1, NDP, SH3BGRL, FZD1, PTPRM, REEP2, IQSEC3, CRYM, KCNQ3, SLC15A2, MAP10, PMP2, SORL1, SLITRK3, ZNF844, ARMH4, SLC14A1, SNTG1, RGS18, CLDN5, TRIM36, ABCA1, VWF, NABP1, LRRC14B, SPATA17, JPH3, DIRAS3, CYB5R1, CPS1, SAXO2, MARCHF11, BSCL2, MRAP2, STX7, SLC24A4, RCAN2, SYT14, BRSK1, DSCAM, JAKMIP3, BRINP2, TRPM4, PENK, PARP8, INSYN1, PDE4DIP, TGFBR3, IGSF21, ZNF558, FLRT2, PALM3, VAV3, PDGFRA, JUP, SYT13, INPP4B, STOML3, CAVIN2, VSTM2A, RAMP2, GRID1, RAB33B, SIL1, CFAP144, SASH3, SHB, GMPR, CLEC16A, IQUB, ZBTB20, RUBCNL, LACTB2, RND2, WNT4, PLCD1, KIZ, MORN5, FIS1, ROBO1, RHBDD1, PCBP4, ARL4D, ATG4A, SCML4, GJD2, GRID2, TRAF4, BRINP3, CD109, TMEM35A, ARHGAP20, PTPRD, RTN3, KIFC2, RGS8, SLC25A12, PLEKHM1, DMXL2, SCRG1, DBX2, LASP1, DLX1, RAB3A, SCAMP1, LYN, HPD, GP6, NKAIN2, GALR1, LGMN, TMEM9B, HCK, DRAXIN, MYO18A, GABRA1, CCN3, NR3C2, PTPN5, ARHGAP42, P2RY13, NEU1, CADM1, GPR137C, HTR7, DRD2, ATP6V0E1, ADORA3, BAALC, STAT5A, LCP1, ANKDD1A, RGCC, MAPRE3, NEDD4L, CPLX2, EML6, ARHGDIB, SAR1B, TRPA1, STMN3, FSTL4, PMM1, SFXN3, BIN2, ADRA2A, NEXMIF, COLEC12, AVPR1A, NEFM, PDZD4, TP53INP1, RUSC2, DOP1A, OLFML2A, TNFSF10, YIPF6, RASSF10, RASGEF1B, DST, BCAS1, GRIK3, VWA3A, SOX11, IP6K2, RASAL1, RHOBTB1, BAHCC1, FAM209A, ZFYVE27, TMEM26, CHRNB2, TPGS2, TMEM205, SGMS1, SLC25A53, FOXO6, FAH, EEF1B2, COL14A1, MYLK, TAMALIN, ICOSLG, IFIH1, SSR3, NELL2, LRFN3, SLC41A2, NEUROD6, SV2C, PPP2R5B, ACAP3, SYNGR3, SLC61A1, HLA-E, CLMP, MAP3K20, APOBEC4, PRKG2, STT3A, LRRC8B, CLASP2, NR4A3, SYT1, TSC22D3, S100A11, GALNT14, KLHL7, WNT2B, ARHGEF37, GPD1L, KCNK3, CH25H, LMAN2L, FAM13C, LMO7, KCTD21, OPTN, ABLIM3, SST, MTX2, EGFR, AFF2, KCNH4, AFAP1L2, ANOS1, SEPTIN6, HEBP2, ADCY5, AQP9, MYT1, NPM3, TUBB4A, TPBGL, LGI1, GLRX, FRMD4A, ZNF597, EMP1, SLC7A7, GIPR, HTATIP2, ASCC1, PTPRN, MARCHF10, CLU, SEC11C, CAMK4, DIPK1C, PSD, RTN4, RASGRF2, LMTK3, HACD3, PSEN1, VCAM1, RNF170, ST8SIA2, RIPOR2, TM4SF4, SCN3B, CMIP, CPEB2, TYROBP, TMEM177, CACNA2D2, SIX3, NRSN2, NFE2L2, CHP1, SERPINB1, KIF3C, ALOX15, HECW1, PADI2, PDIA2, CHRNA7, CMBL, SCD5, AARS2, STUM, EPHX2, TLE2, TCN2, KCNV1, SGSH, CPEB4, VNN2, MATR3, CFAP100, AP1G2, CLDN11, SERINC5, KIAA1328, RGS5, LRFN2, CCDC32, HELB, MAPT, OCIAD2, IL17B, SLC9A4, ELFN2, ACOT7, SPNS2, YPEL4, LMO4, MX2, DNAJB13, TXNRD1, PPP1R15A, FOXO1, NAT16, OPCML, MORN3, ADD1, RAB18, SRXN1, RASGRP3, ARHGAP28, DES, NPAS1, B2M, JUNB, TAFA3, MAP3K13, KIAA1755, BMP4, GRIA4, PRSS23, VSNL1, ADPRM, LAMA2, KDM5B, PRKCG, CFAP54, ITPRID1, MAP2, AK1, EFHC2, IKZF1, CARF, JAZF1, PCDH1, SRL, GLRA2, BHLHE40, RIMS4, WFDC2, GFRA1, BMF, ITGB5, NPY1R, MYO3A, ZNF527, CHST11, UNC5C, TNFAIP2, APLNR, NRXN1, GPR37L1, QPCT, FAABTP, GLRA1, PAQR9, GNG2, EDNRA, HPSE, KCNH2, KLF2, TRIM3, CILP, SGCD, LEPROT, TMEM51, CRABP1, MYO6, MACROD2, FAM168A, APOD, CDH13, PAMR1, MYCL, FAM163B, WDR47, NYAP2, FSTL5, KLC1, ADARB2, OAS2, NELL1, MEA1, SLC25A29, LTBP2, SAMD14, GPR21, KCNK12, KDR, DOCK4, GABARAPL2, KCNF1, SLC25A20, ZC4H2, IRX1, KLF4, ITGAL, NOTUM, PRKCH, TP53I11, BCAS4, RUNDC3B, ERICH3, ETHE1, CALB1, WDR17, PTPRO, PARP14, NAV3, CFAP99, AMIGO2, KIAA0408, FUT8, MAFB, FGF1, NEGR1, ANK3, BTBD8, ACER2, FGF18, MAL, PCDH15, FRMD4B, PPP2R2C, CFAP73, HTR5A, HK1, PCDH8, CELF3, SLC25A11, SPMIP1, DACH2, CRYBG1, GABRA3, CACNG8, CD180, FMOD, GPC2, RER1, MET, PJA2, L1CAM, RIMKLA, LRRN3, CCDC187, CCDC69, FRMPD2, SLC29A2, NTSR2, NPTXR, CYP24A1, PDE2A, IRX6, USP30, HIBADH, ANK1, CALB2, SLC25A4, PEX5L, UBE2G2, DHRS7C, EXOC1, FRS3, FGF14, FBXO25, SYNRG, MGAT5, KLF11, SPEF2, SLC38A3, RTN1, DLL3, GABRG2, REEP5, CACNG5, YDJC, SH3GL3, ARFGEF3, PIGL, SORCS1, SEMA6C, DTX1, GPR146, TNFSF8, BMAL1, RAMP3, MYLK3, NFATC1, TMEFF2, SBK1, PLEK, STMN2, CSPG5, OMG, DLX2, POU2F2, SERPINE2, ICA1, USP53, TENM2, ARRDC4, VSTM2B, SEMA3F, FAM241B, PLCH2, TOX2, CDS1, LINGO1, SRP14, GALNT17, GOT1, ANGPTL2, CHD5, SSTR3, SLC6A11, LRRC3, NRXN3, FLYWCH1, PLXNA3, GPR75, SCNN1A, FBXL4, ANO4, RBM24, NCAN, PDGFD, EXOC4, DACT1, ESPN, UNC13A, MTUS1, APP, WSCD2, SULF2, PFKM, SHTN1, ZDHHC14, EPHB6, ARHGAP6, CHGB, PTPRC, CAMK2B, FAM43B, ZCCHC24, ABCA9, NECAB1, CCDC116, HCN2, PNOC, EVI5L, CFAP45, RCSD1, DNAH3, NKX2-2, HUNK, ISLR2, ASIC2, VGF, ADAM11, ADRA1B, BCAN, PGK1, SMARCAL1, LHFPL4, B3GNT4, ANKMY2, SPHKAP, ARL6IP5, KCNN1, CDH8, NCDN, SYT15, SLC10A4, SEMA3C, ETNK2, SCN2B, RSU1, DYNC1LI2, FGF11, DUSP8, CEP170, PGM2L1, TMEM200A, NRP2, ANO6, SEMA3E, KIF21B, NGEF, INA, MGAT5B, LRRTM4, PLPPR5, RBFOX1, ZNF365, RBM4B, IL13RA2, ABTB1, CAPSL, ANKRD13B, CP, DHRS4, RNF182, NATD1, HS3ST4, AFF3, CILK1, WDR38, THRB, CACNA2D3, CHSY3, DYNLT1, GUCA2B, NALCN, PRKCQ, PLCD3, TLR4, RIPPLY2, DBN1, CNRIP1, GPRASP2, ZNF641, GPR137B, LYRM9, SLC66A3, ABCC9, CHL1, GRIN2C, SEC14L3, FRMD6, DGLUCY, SLC6A2, CATIP, SOX8, LZTS1, SLCO2B1, TNFRSF21, CACNG2, TCF12, SLIT1, ZCCHC12, ASB8, DUSP1, RAPGEFL1, MB21D2, CXCL12, TFAP2D, ADARB1, DIXDC1, ARHGAP23, MIMS2, NXPH2, CHST7, PLS3, PHACTR3, LGI4, CLVS1, ZNF232, GPNMB, FBN3, TAFA2, LBH, DCLK1, PLEKHA4, RUNX1T1, CYTL1, GRIA2, PHYH, MANEAL, PID1, AP2B1, GPM6A, ADCY1, UNC79, KLHL32, RIMBP3, ERGIC3, ACO2, PPP1R36, FUNDC2, CERS6, MAP7D2, LRP2BP, MAP3K9, CPVL, INKA2, NFASC, TRIM46, TOM1L2, KIF5A, POLD4, RAB3B, CCNI, PLEKHM3, CD74, TP53INP2, KLHL17, RFTN1, PLPPR4, ELMO1, AAMDC, EIF3K, NCAM1, DIO2, PLA1A, TSHZ2, UNC5B, TIAM1, GABRD, FAM81A, ASGR1, BPHL, MERTK, ADRA1A, CFAP47, CAPNS1, UNC5CL, DCX, ECH1, RBM43, SYT16, EMCN, RUFY3, AK7, ADO, CCL24, B3GALNT1, H2BC21, PCDHB14, ETS1, PSD2, CASKIN1, DPP10, DLGAP2, ICAM2, ZNF786, RNF213, CPXM2, RIC3, HYDIN, HCN3, CNTN5, MPP3, C4BPA, CACNA1I, ADAM19, SH3BP2, SLAIN1, PLXNA4, SERPINI2, PIGP, PLIN5, CAMSAP3, INAFM1, UNC13C, SNAP25, UGT8, CPE, KCNQ2, CBLN2, ZNF677, DOK4, TUBB3, CRAT, LMO3, CELF4, MAPDA, SYTL5, ZSCAN2, RASGEF1A, ACADL, NDUFA8, ENG, TKTL1, NDUFA13, MYH14, CHRNA3, TIMP1, SLC45A1, HNMT, JKAMP, GABRA5, HLA-DQA2, HTATSF1, IL13RA1, OGN, MN1, GJA1, CLIC5, ZNF566, ACSS2, RIPK4, PTPRB, CPEB3, NYAP1, AIF1, HDAC11, KCNA6, TBC1D30, FRMPD4, SVOP, ATP8A1, VOPP1, TMEM196, NALF1, TAGLN, DDAH1, PPFIA2, MARCHF4, SYNPR, ELFN1, XAF1, SLC60A1, CCDC160, DIRAS2, RPH3A, CHADL, MRC2, C2CD2L, MC4R, SNAPC3, KIT, REEP1, ZFHX3, CCDC60, MGLL, CST3, CFAP74, KCNMB2, COL19A1, SPAG17, GAD1, HTRA1, RRAGB, TTC9, F2RL2, EPHX4, MUSK, SLC37A1, UGP2, HDC, GFOD1, APBA1, HTR2A, PLCXD3, SKAP2, HIVEP3, GCNT7, ITGAM, THAP1, FAM107B, GSTO2, ELAPOR1, CNTN2, CSDC2, BBS2, OXSM, SLC35B1, TBKBP1, PDP1, CD200, FAM20C, CACNA1E, SFRP4, TRPV3, MYZAP, HERC3, ARHGEF25, ID2, CIMIP2C, GZMA, OTOG, PCBD1, ARMCX5, PRKCB, CPLX1, NEU3, SMOC1, RIBC1, ABLIM1, GDPD5, DYNC1I2, DUSP7, RNF215, CCDC166, RAB3C, MCF2L, THNSL2, RAB2A, SELENOS, SPARCL1, RAC2, OSTF1, CLEC6A, ADGRA1, SLC16A7, IL2RG, LRATD1, PCDHGA4, TNR, NID1, TIAM2, GABBR1, ACOX3, ZFP37, HAPLN1, HR, PFN2, FAM199X, DNAAF1, CLRN1, P4HA3, CHI3L1, NAPB, DCTN4, SPIRE2, TMEM108, NME7, SERTM1, CERS1, RASL10B, ZEB2, CDC42EP3, VWA1, NPTX2, SLC18A2, SCAMP5, ACADSB, MALT1, ANKRA2, ITPR3, RPH3AL, CD53, STC1, ESRRG, PPP1R17, AIP, IL17RB, BASP1, SCRT2, KCNG1, SHANK3, GPALPP1, ADCY9, TCAF1, PTK2B, CHGA, MEF2C, VIP, PLEKHG1, PPIL6, BBIP1, TMBIM1, MAPK3, GRAMD2A, CALCRL, MAPK8, PLPP4, PALMD, GRIK4, LAMA4, GM2A, SLC16A9, RIOK3, DYNLRB2, PLP1, SLC35F2, DLX5, GIMAP1, KCNMA1, FKBP1A, GALNTL6, MYCBP2, MAF, TM6SF1, RNF125, NXPH1, WDR87, FHDC1, NPTX1, IL7, ZNRF2, GPR19, CNIH2, TM4SF18, LCMT1, SAMD9L, BEND4, KCND3, IRAG2, LDAF1, SPTB, TOM1L1, ACVR2A, THSD4, ERICH2, SCG2, STMND1, UPP1, ANK2, NEBL, TFPI, TRIM71, ERICH1, FBLIM1, GAB2, CACNA1S, DLG2, LYPD6B, SLC25A13, YPEL5, ENPP6, DNAH9, BLOC1S3, ATP6V1H, APC2, ADRA2C, CTSF, AGO4, CZIB, KCNA5, TICAM2, RTL6, PKIA, ANKRD44, ADAMTS10, JCAD, AASDH, C1RL, ITFG1, LAMP2, NKX3-1, YWHAB, TTC3, GABRG1, NPAS2, FHIP1B, GAS6, REPS2, TTLL10, EFHD1, EGFL7, STMN1, PTCHD3, GRIA1, NOSTRIN, PGRMC1, COX7A2L, COL8A1, ARPP21, TDG, FAM3C, FSCN2, SPATA20, ANXA5, OPTC, PPFIA4, FHAD1, TCP11L2, ACVR1B, GFI1B, SH3BP4, ARMC3, CALCOCO1, TMEM54, CASTOR1, TRIM62, SPOCK2, CHST6, SMIM7, SNTN, LRGUK, LHX6, NDRG3, LONP2, BLVRA, TESPA1, SAT1, SPACA9, TMEM86A, GABRP, B3GALT2, RAI2, PMP22, RHOB, CLSTN2, SNCA, ABHD11, TM4SF1, ODAD2, GRM5, RAB11FIP4, DCAF4, SLITRK1, SCRT1, GRIN2B, HRH1, SYT4, DUOX1, PITPNC1, PARP9, TEK, CDK5R1, CDC42EP1, GDA, SCN2A, CDC42EP2, ADH7, RBM18, STAC2, FN3K, SCN3A, CEBPB, GRM4, SAMD9, VASH2, PAK6, THRA, STXBP5L, ABTB3, PAIP2B, FAM13A, TLCD3B, RAB3D, KCNA2, SLITRK4, SMAP2, ATP1B1, NDFIP1, ST8SIA4, NRG3, SASH1, METAP1D, CAPN1, MLF1, TGM2, DNM3, CUX2, SHROOM2, SLC36A1, ERO1B, TIMP3, KCTD18, KLHL1, GABBR2, NBEA, BRINP1, RSPH4A, FRY, SLCO5A1, MMUT, CHIT1, DPF3, ANGPT2, TMC7, GALNT18, LUZP2, FBXO41, TMEM63B, ANKRD45, PPFIA3, CD84, PFKFB1, CTSC, SSBP2, DRC1, ADGRF5, KCNB2, DYNC1I1, MFSD6, LRATD2, TRIM68, SEZ6L2, SPIN2A, PLXDC2, INSYN2A, SHISA6, LOXL3, TMEM130, DNAH1, SERF2, SLC28A3, THNSL1, LYRM1, COG4, HCN1, TMCC3, AIG1, DHRS3, NRSN1, MAP3K7CL, PRCP, SH2B2, CACNB1, OPHN1, EPHA6, LRIF1, EBF1, TSPAN7, CDH7, SYP, ZNF624, ZNF503, SLC6A1, THSD7A, CABP7, ACOX2, CD82, CTHRC1, NTS, VCF1, SSH2, PCDHA1, TTLL13, ST18, PRKCZ, PRR15L, ATCAY, TMEM167B, GRM1, PCDHB9, HSDL2, ASS1, C1QA, ADAMTS3, EDIL3, CNR1, EPB41L1, SERP2, ATP1B2, NHSL1, MYO3B, GALNT9, SLC1A1, CYB5A, PCLO, TADA2A, TPPP3, LRTM1, SLC7A11, ELAVL3, CACNA1B, INSYN2B, TMEM132A, XPR1, NETO1, LRRC7, GPR12, SCG5, AGAP1, TRIM67, COX7A1, EFEMP1, UBE2QL1, LHFPL5, AP2S1, SYT10, SPI1, ZNF114, CD86, SPOCK3, SNAP91, CAMKV, SP9, GRM7, PFKP, VAX1, DAZAP2, ADAMTS17, HS3ST5, NDRG2, HAVCR2, TMEM100, TLR8, TMTC2, DLGAP1, GSN, PTGFR, CHRNA4, PPIB, KCNH5, TBR1, KHDRBS2, CYLD, PGBD5, LRFN5, VAMP5, RIMS2, DEPDC7, CIPC, PDE6D, CPLX3, CSRNP3, POU3F1, REM2, ARMH1, KCNS3, HSPA9, SPP1, ST8SIA3, ONECUT1, FNDC5, FPR2, BSN, SLC4A4, ACTR6, RBP4, LGR4, PDE9A, TMEFF1, VSTM2L, SLC35F3, NFU1, ACTR1A, HSPB1, GPR62, SHF, ROBO2, KCNS2, DRC11, CADM3, CACNG3, ELANE, TPH1, MDH1B, NDRG1, EFNA1, SLC35E4, PECR, STAMBPL1, GIMAP4, TMEM198, ELAVL2, DOCK2, SESN1, PLA2R1, RPS14, CD83, MARCHF2, PLXND1, PEX1, TANGO2, SLC9A9, CCDC50, NDRG4, PLXNA2, BCL2L1, GLDN, FLRT1, S100A13, ST6GAL2, DCTN3, NRN1, NPL, LRRC51, RXRG, ATRNL1, AGAP2, ACSS1, PLIN2, SIK1, KLHL29, RGS4, MYORG, ABHD2, DISP3, NDST3, AMN1, TEKT3, ZNF157, KLF7, SYNJ1, ARAP2, SLFN5, DUOX2, SLC68A1, TIGAR, RBFOX3, SYNPO2, CHRM3, SRRM3, PGF, DCLK2, CLIP4, KNDC1, CA4, CAV2, ADGRL3, ALB, GPR155, RALGPS1, XIRP1, NTM, GPR153, GLUL, ARRB1, CACNA1H, LIPG, HECTD4, MAGED2, EYA4, MATN3, FLT1, CD9, COL12A1, EN2, ZDHHC24, WNT9A, TIMD4, FBXL2, DLK2, PRKCD, ZSWIM4, C1S, DLC1, AHSG, RAB13, GAS2L1, MSRA, DCN, OLIG1, CHST1, ZFYVE19, RNF152, PTPRN2, DTD1, MTSS1, CCSER1, ZNF474, HACD4, DAW1, CNTN3, SERINC3, ABCB7, LRCH2, CFAP263, ITM2B, KCNK2, DOCK10, REL, SV2A, C1QTNF7, CXCR4, SHFL, IL1B, ISL1, GPAM, B3GAT1, TIPE3, CACNA1A, LUM, CRMP1, AAK1, AMER2, ANKS1B, CDK2AP2, BMERB1, FADS3, TEAD4, RND3, NRXN2, CSMD3, ERBB4, CDK5, CRACD, THBS4, VAMP2, DCC, TSPAN13, PAK3, GUCY1B1, CLIP2, SLC19A3, OLFML1, NMRK1, RIMBP2, FGF12, SYT6, SDC2, BEAN1, CAMK1D, WDFY1, GSE1, ARL4C, SOX13, FAXDC2, CSF1R, NAB2, TTLL9, TCERG1L, ATP6V0A1, SGSM1, TUBB2A, CACNA1C, PCDHA7, KIDINS220, SPTAN1, ITGA6, MYT1L, PIK3CD, PHYHIPL, PITPNM3, GRM3, MMP24, NREP, ZNF16, TPT1, KLHL13, FCHO1, MAP1B, HSD17B13, MBD5, CACNB4, SEMA4A, GSX1, SP100, LRAT, ITGBL1, PLAAT3, TMEM176B, KIR2DL5A, GOLGA7B, TRIL, SDF2, SERINC1, ERC2, AGTR1, LDHA, NRP1, ENDOD1, PLPPR3, ENTREP1, RWDD3, TMC3, STX8, CERS4, SMYD3, PRMT8, DPYSL3, ATP13A4, CORO1A, SCRN3, GVQW3, WLS, H1-0, TRIM9, ABCG1, MAP3K8, SLC7A14, MEGF9, NEUROD1, C1QB, CEMIP2, KITLG, GCNT1, ZAP70, CAPN5, EGR3, TF, DNAJB2, LPAR1, CAP2, KCNH8, TMEM14A, CD14, EPHA3, TRADD, CYP1B1, BCL11B, TMEM150C, NT5E, MYLIP, PPIP5K1, CTNNA2, VPS4B, CORO2B, NR3C1, CFAP61, CPLANE2, SLC35B4, TMEM121B, EPB42, ATAT1, F3, COPS8, PDZRN4, SYNGR1, CLGN, LY6H, CACNA1G, PPP2R5A, PLCG1, P2RY1, ST3GAL6, LRP8, ADPRH, FNBP1L, CFAP206, PPP1R3E, ACVRL1, VWC2L, STK32B, THEM6, TMEM59L, LRP1, DRC9, IFI44, SIDT2, BHLHE41, PBX1, COL6A3, RASSF5, RFTN2, SPON1, SLA, TNNT1, ENOX1, CBLN1, SEMA6D, PCSK1, ARMC2, PXYLP1, GFRA2, NAV2, AMER3, ABCA5, SOX17, ZNF804A, SPTBN1, SEL1L3, SSC5D, DUSP15, LAPTM4A, ANKRD13A, ADHFE1, TMEM59, TRAM1L1, OLFM1, CLEC2B, ZNF704, UNC5D, DYNLT3, PARN, CCK, KCTD13, TENM1, PNPLA8, DCTN1, BATF2, ARHGAP1, PWWP2B, KLF9, ZC2HC1A, CPQ, CRTAC1, SERPINI1, CYSLTR2, DNAI4, TSPEAR, NSF, DKK3, ALDH2, MTRES1, SERTAD4, IFNAR1, LRRC8D, XKR4, TMEM176A, CACNB3, CCDC146, TTC39B, HCN4, IRF8, SLC46A1, XKR7, ASPA, SRRM4, INPP4A, PDZRN3, EVA1C, AFAP1, MS4A4A, SEC24D, RNASE4, ME3, PPP1R12B, SNED1, TAGLN3, EYA1, MOGAT1, SLC17A7, MAD2L2, RGMB, CTTN, HEPACAM, PTPRE, TAB3, LGR5, C5AR1, FBXO36, RTN2, EFHB, NSG1, PSENEN, ADD3, HDX, SORCS3, TBXAS1, LAMTOR2, SOX10, TMEM38A, VSIR, CHODL, SSTR2, PLA2G7, LHX1, NTNG2, PROKR2, CDK14, OLAH, GRAMD1B, CTTNBP2NL, DNAL4, SLC44A3, TIGIT, GABRB2, LRRC3B, MBIP, GUCY1A1, ATP1A2, GBP5, TAC1, PPFIBP2, PARVG, GMNC, SRGN, EGLN2, NIBAN1, ATP6V0B, FOXP2, ZNF713, ARHGEF9, TRAPPC3L, ARHGEF3, FKBP1B, RGS2, PRKAR1B, GDAP1L1, KLC4, TMOD3, IDH3B, EGR1, UBB, UNC5A, KCNT1, PRSS12, POLR3GL, CYBB, GMIP, MINDY3, MSN, DSCAML1, DPF1, ZBBX, B4GALNT1, LRRC36, ABCC8, LIMS2, TRPC4, SYN1, TPPP, NMNAT2, B3GALT5, SEZ6L, LRP1B, HECA, ZBTB7B, MISP3, ARX, SAXO4, GPR85, LPL, ADAMTS12, DLEC1, SLC1A3, KIAA1549L, ANXA3, SYNPO, EHD2, EFHC1, CD34, MLLT3, ABCD2, CSGALNACT1, DTNA, NSG2, PTPRT, HECTD2, MAOB, FFAR4, AQP4, CHRM1, DLEU7, DLGAP4, KSR1, KCNJ4, STX1B, YWHAG, CRISPLD1, GRIP2, CDC20B, GABRB3, PCDHB16, ACTL6B, PRTFDC1, PBX3, CMAS, SEPTIN14, KCNJ11, CYS1, ANXA11, RUNDC3A, DLX6, BBS5, GBA2, P2RX1, DPYSL2, MCIDAS, SPA17, CX3CR1, RYBP, PAK5, DAPP1, PLA2G4A, SDK2, SLC27A1, GBP1, TDRKH, NHERF2, PPP1R37, ARID5A, DNAJC6, ARRDC3, STX17, DYNLT5, CAPRIN2, STMN4, BCO1, EHD3, TOMM40, TGFA, CACNG4, SCG3, CCNO, STXBP1, VASH1, MFAP3L, FXYD1, DUSP26, RAMP1, NDUFAF1, PAFAH1B3, SYNC, PARP6, CREG2, GGTA1

Column: 42003_2026_10802_MOESM9_ESM.xlsx-tsVZ_e37vse42_results-Unnamed_1
Genes (359): PLPPR3, CXCR4, SPIRE2, PFKFB1, NAV3, CHSY3, SOSTDC1, YPEL1, CEMIP2, PRSS12, PCSK1, DLX5, CACNA1G, SCRT1, DTX1, CCSER1, COL3A1, SYT14, CSRNP3, DAPL1, GCNT1, HLA-DQA2, INA, ZNF804B, TM4SF18, CLDN2, AGTR1, TEK, HSD17B13, TTR, ADAMTS10, SPARCL1, RUNX1T1, ESRRG, PENK, SAMD9, SLC18A2, GALNT14, PLS3, MGAT5B, ACOT7, HECW1, HS3ST5, CKMT1A, MAF, SLC1A1, SHTN1, CHGA, TDG, SLC9A4, GRIA4, CADPS, CLDN3, KCNH2, KIT, SYT10, MET, H1-0, SLC17A6, MEF2C, NKX6-2, FLRT2, TAC1, MATR3, RASGEF1B, PTPRO, APOD, BCL11B, RND2, KCNIP4, TRPM3, ITM2A, TLCD3B, SLITRK3, CLDN1, CLEC3A, L1CAM, GIPC2, AIP, CALM1, EMCN, ROBO1, ASB8, FOLR1, DCX, FZD1, SCML4, ARMH4, ST18, TXNRD1, PCLO, SCN3B, PKIA, CLIC6, RCAN2, METAP1D, MAP2, THBS4, PITPNM3, GDAP1L1, TLE5, LAMB4, SHB, TMEM196, CDH3, GUCA2B, EPCAM, POU2F2, TAGLN, FLRT1, NELL1, FBLIM1, TMEFF2, KDR, CRABP1, MC4R, SOX11, LRIF1, ISLR2, TNFSF10, SELENOP, CRACD, ELANE, TNFAIP2, VAT1L, PHACTR3, MTHFR, SLC13A4, GSE1, SPSB4, CALB1, STAC2, GPR85, XKR7, VAX1, ANXA3, BMP3, CUX2, RAPH1, PIK3R3, TUBB3, PDZRN4, LRATD2, ISL1, SRXN1, DYNC1I1, ST8SIA4, BTBD8, NBEA, LBH, DLX1, MYZAP, MAFB, PCP4, ADRA2C, CPXM2, SERINC5, CRYM, CAMSAP3, ATRNL1, CGNL1, RSPO3, XPR1, DLEU7, RIMKLA, CACNA2D3, FGF14, PBX3, RGMB, CALB2, NXPH2, STXBP5L, KITLG, P4HA3, BEND4, SERTAD4, ARX, IRX1, LRRC8B, AFF2, PLXNA2, STK32B, HTATIP2, MSRA, GABRB3, CD93, PLXNA4, NAPB, SVOP, TAGLN3, NEUROD6, FOXO6, SST, DLX2, PCDH17, OGDHL, BAHCC1, C1QTNF5, NTS, CNR1, CRMP1, DLX6, CDC42EP3, ETS1, GABRA3, STMN1, FREM1, FAM78B, SP9, TENM2, RAB3D, SEMA3F, PRSS23, DPYSL3, RND3, BASP1, DUOX2, RNF152, LRRTM4, DACH2, MMP24, TBC1D30, SLITRK1, TPGS2, STMN2, DPYSL5, SYNPR, LAMA4, PHF24, SLAIN1, SYT6, KCNA6, NMNAT2, DYNLT1, TP53I11, QPCT, GRM7, NSG1, HTR2C, LY6H, ANXA2, MYCBP2, ZSWIM5, UBE2QL1, KCND2, GFRA1, ACOX2, PDPK1, COX7A1, ANK1, INPP4B, CDK5R1, CNTN3, AFAP1, CELF4, FAM20C, FOXP2, NALCN, NUDT7, CPLX1, VAT1, CD34, SERPINI1, NOSTRIN, HTR1A, CNTN2, SEPTIN6, MYO3A, RAB3C, CHRNA7, EXOC1L, MAMDC2, POPDC3, RS1, RGS2, GFOD1, MSX2, CPS1, MYLK, GRIK3, EDAR, PDZD4, DCLK2, PPP1R17, LHX6, MSX1, IGFBP7, CPA3, SLC22A8, LUM, PACSIN1, KCNB2, PFN2, TESPA1, LEPR, ZNF503, SEZ6L, EBF1, NECAB1, RBFOX2, STC1, AHSG, KCNF1, TMEM121B, DPP10, TIAM1, EPHA6, SYTL5, ITPRID1, ARL4D, F2RL2, TAFA3, BSN, RBM47, GSX1, NRXN3, GRM1, CERS6, NREP, PECR, PAK5, PDE4DIP, DLGAP1, RGS5, DPF1, B3GNT7, CALCRL, ZEB2, DACT1, CACNA2D2, ERC2, LHFPL4, ELAVL3, CIDEA, CD28, PRKAR1B, THSD4, ENOX1, ELFN1, CLDN11, SLCO5A1, SPTB, WNT4, RAB3B, NPY1R, KIF21B, PTCHD3, GSTA2, EDARADD, CRYBG1, NETO1, SERPINE2, TRIM36, GALNTL6, SCRT2, PTPN5, SLC6A20, BAMBI, CLVS1

Column: 42003_2026_10802_MOESM9_ESM.xlsx-tsVZ_e37vse42_results-Unnamed_11
Genes (164): SLITRK2, NFIA, TCF7L1, NOS1AP, DTX4, CRY2, PLCE1, FNBP4, SPRED1, POU2AF3, ADAMTS6, TSPOAP1, SCN5A, LOC102724560, USP25, WDFY3, NCKAP5, MAGEB4, FEZF2, CBLB, PALLD, SIX5, SNCAIP, METTL27, OTX1, EXT1, SMOX, SRGAP3, SEH1L, ALCAM, CSPP1, RFX4, CRB2, SFSWAP, LRP4, DNHD1, GOLIM4, ID4, LHX2, CDKL3, PODXL, INPPL1, SAMD4A, SLC25A37, POU6F2, CD55, STK32C, PANK1, HEXD, PLAGL1, MBD1, NR2E1, COL27A1, LMF2, MAPK4, IRAK1BP1, SCD, FGFR1, NOTCH3, MED25, CXCR5, ZFP36L1, TRIM31, AASS, EPHB4, LDLR, CNTFR, PIAS3, RADIL, DMRTA2, FBXO3, FZD2, BAG3, BCL2, ITGB8, FAM181A, IGSF11, CCDC24, FAM50A, PREX2, FZD8, DHCR24, OTUD7B, SOX9, PTX3, ASPH, XYLT1, KCNH1, LIG4, NOTCH2, FBXL7, AFG2A, PLEKHA7, NCSTN, KBTBD11, SLC18B1, ELOVL6, INTU, BICC1, DENND2A, UBE2V1, SCUBE1, TCF7L2, USP13, MAN1C1, ZKSCAN7, CXXC5, EFNB2, ARHGEF40, TTYH1, ZFP36L2, RNF217, CHST14, LRRC17, TMPRSS5, PRELID3A, PRDM16, ZCCHC2, NPAS3, FAM181B, TJP2, KLF15, HES4, HES1, PER3, ADAMTS19, INHBB, PPIL3, FASN, NTAQ1, ETV5, CDH20, NLGN4X, STS, CCN1, DRC8, INHA, PRDM11, SPRED2, MICB, BMP2K, COL9A1, PLPP6, SEMA6A, DLG1, ZNF395, TMTC1, SFRP1, NR1D2, CNIH3, IGFBP4, FKBP14, ZBTB46, CPNE2, CEP78, ETV4, GPR156, ERF, HES5, NYNRIN, WSCD1, LFNG, ACOX1, SEPTIN2

Column: 42003_2026_10802_MOESM9_ESM.xlsx-tsISVZ_e28vse37_results-Unnamed_1
Genes (1149): DDIT4, DHPS, ARHGEF40, FRMD5, DARS1, HNRNPA3, SHROOM1, NUP43, RNFT1, TMEM165, SUMO3, SLCO3A1, PAX6, HNRNPDL, RELL1, NSMAF, CTNNAL1, VWA3B, IRS4, ARL1, ZBED3, PPIP5K2, PREB, OGDH, RFC5, TLCD3A, BCL10, SERINC2, RAD23B, IER5L, GJA9, SMARCA5, SAP30, NINJ1, NDC80, MSRB3, IDE, BAZ1A, RIPK2, LYPLA1, RNASET2, RBL1, TERF1, XPO5, RNPEP, RBCK1, MTHFD1L, BICC1, PPIL1, ZC3HAV1, LHX9, ATL3, XRCC2, KNTC1, ARHGAP18, PPP1R2, TENT4B, RAD54B, TWF1, DYRK2, HIPK1, BARD1, FANCB, ERF, ORMDL1, COL9A2, EIF5A2, MBNL2, FGGY, F2R, NQO1, GULP1, DCTPP1, SFRP2, DAP, MMP14, ESPL1, HSPA14, SRPX, RND1, DDX17, POLE, CLDN12, ACYP2, B4GALT1, GPR63, TNFAIP8, CKB, KCNC2, CMPK1, HK2, SLC35E3, MIS18BP1, ROR1, CHST9, KPNB1, XKR5, MANSC1, NEUROD1, NECTIN3, KDELR3, DNAJC10, ANKEF1, COL11A1, PA2G4, PARP2, MTAP, IARS1, IER2, TCF7L1, BANK1, TSPAN12, TXNL1, ETNK1, SPART, ORAI1, ATF5, SNRNP40, PTPN13, SEPTIN9, EED, USP1, ARHGAP17, RAD51C, SIVA1, TGFBR1, NEUROD4, CHPT1, GPR143, RHOA, PDCD6IP, STK3, ATP5IF1, GRN, RASSF9, REST, NOP56, NCAPD2, B9D1, POC1B, SMC4, RAB23, CD164, OTULINL, FAM181A, HSPD1, CNIH3, GABPA, NXT2, TFG, TYW3, AMOTL1, SIGMAR1, KIF18B, AMMECR1, FGF13, ZIC5, AAAS, CDK4, SLC16A1, VCL, CCDC183, NEIL3, JADE1, METTL15, ILDR2, PNPLA3, NANP, MTBP, RAD18, GART, SSR1, FBXL7, PRR11, TRA2B, FKBP14, ALDH4A1, RHOJ, PSRC1, FAM131A, SGO1, SAV1, STK17A, BAG3, PRKAA2, HMGA2, GJC1, CDK2, PLCE1, AURKB, MBNL3, GPX8, PRELID3B, HIRIP3, WWC2, SOX9, LHFPL3, BCKDHB, RTTN, PRKD2, PCGF5, FANCE, GLS, USP44, NUFIP1, NSRP1, CIBAR2, CDC14B, POP1, C5orf15, NEDD1, ETAA1, LRP4, CENPW, COL6A1, NCAPG, NUP88, DUSP6, PPP5C, CCNE2, G6PC3, RBBP8, MED21, APLF, CDC45, KLHL15, AGPAT5, CEP85, TRAM1, PGRMC2, IPO11, RMND5A, FLVCR1, TTK, TMPO, SLC19A2, CENPN, STK24, TRMT112, CCN1, MYBL1, TAF3, RIF1, SAMHD1, SNX5, PALB2, PCDH18, UBE2J1, ST6GALNAC3, POLD3, E2F2, LPIN2, DPY19L4, RASSF2, MTTP, TOMM34, SERPINH1, KIF15, PANK1, B3GALNT2, SLF2, NPAT, BUD23, COL6A2, DDX46, NPY, PLA2G4C, SPOPL, SKP2, SLC71A2, DNAJB1, ACP1, RASSF1, ASTN2, POSTN, NAPEPLD, RYK, HPGD, CD99, MOCS2, TJP2, LITAF, THOC7, BEX2, SSRP1, BFAR, GRB10, SLC9B2, BMP2K, ITGB3BP, ARMCX6, DEPDC1, TGIF1, CTSH, ZKSCAN7, PCK2, OTX1, RPA1, TLK1, DDX39A, H2BC9, ATF1, ARHGAP12, NHERF1, PHETA2, INHBB, NPAS3, ZYX, LHFPL2, MAP2K1, NCAPG2, SLC35F1, CDCA7L, FANCG, SRA1, SMOX, KIF6, KHDC4, IRAK1BP1, NRCAM, H2AX, AP3B1, SPRED1, CENPP, ADAMTS19, ATP10D, ASPSCR1, ZNF207, CBFB, USP37, RFX5, MSS51, SMCHD1, APPBP2, MTIF2, UBE2G1, OIP5, MTMR12, GSTZ1, KPNA3, SEPHS1, RPP40, LRRC42, GXYLT2, EGLN3, USP25, TMEM254, EBF2, MEX3C, FSD1L, POGLUT2, GRAMD2B, SNRPB, CHST10, NR4A2, CRYBG3, BRCA2, CCDC77, PYGB, MIX23, AFG2A, IRF2, PXMP2, MRPL4, TRPS1, SIX4, CRYZ, E2F7, DMRTA2, PKN2, LNX2, ZFP36L2, DNAH5, TMEM220, MGME1, MOB3B, TMEM170A, WDR62, GPX7, RNF26, PLK4, KIF2C, CAAP1, ALMS1, NOC4L, KBTBD11, EMP3, FAM76A, MAGI1, APMAP, NCKAP5, BOC, PLD1, PIGX, CHAF1A, EMP2, GPR180, TMTC1, BCL2L12, EPHB4, TTC8, EIF4A3, PSMG2, IGF2BP1, ITGA5, RHOQ, TMX1, BMP2, BLM, CKAP2L, TSPAN2, FUBP3, PELI2, LRRC69, SHMT1, NIM1K, PON3, BMPR1A, MRE11, PTPN3, DPH6, NUP35, PAX7, CHAMP1, DCTD, LRRC18, ELL2, WDHD1, CDC25A, ZCCHC2, PPM1D, GATM, ASXL2, PTAR1, RTKN2, CXXC5, SKA1, TOPBP1, ZNF22, ATAD5, XYLB, MCUR1, XBP1, MID1, SMAD9, NRARP, EPHA7, NAGA, ETV3, TCF7L2, OGFRL1, METTL18, NUP50, LRRC17, GINS2, CENPS, GOLIM4, JAM3, B3GLCT, TMEM106B, ELK3, ARMC10, ADAMTS1, HAT1, ATG4C, LBR, CRTAP, SNTB2, NHLRC2, USP39, MSH6, TSPAN15, ARL6IP6, PPP4C, CALU, TMEM109, IQGAP3, SLC20A1, SLC16A10, SRSF7, RHEB, ZNF423, FBXO32, JUN, PREX2, FASTKD3, CAPS2, NEDD9, GTSE1, WASL, BCAP29, MFAP3, PLEKHA7, CDV3, SAE1, TBC1D8B, S1PR1, ANKFN1, EVC, SMC2, HSPH1, ASAH1, FAM117A, TFAP2C, FGFR2, CHEK1, PFN1, GINM1, SLC43A3, BAAT, SEPTIN2, SFRP1, PASK, ANXA4, ACADM, CYB561, INTU, ZNF24, LRRC58, FEN1, SUPT3H, EIF4E, ACTC1, QKI, SKIDA1, PUS7, PLS1, MTHFD1, KIAA1217, MSL1, DESI1, FZD8, PNRC1, CACUL1, CDC14A, NEK7, GOLPH3, TOR1AIP2, SMNDC1, DMRTA1, MESD, CA12, THOC3, SCPEP1, SYPL1, HNRNPLL, TMPRSS5, ITPRID2, SCARA3, ZNRF3, PGM2, INAVA, SFXN1, CTNNA1, RPS6KB1, NQO2, DNALI1, LIX1, VPS54, EIF4EBP2, COXFA4, MSI1, CCDC158, SLK, CCDC134, POLA2, SPC24, BANP, TEX9, PRPF39, FZD2, UBA2, FKBP5, ETV5, PMCH, SRSF10, SMAD4, AJUBA, DCK, BBX, C1GALT1C1, TCERG1, CNTNAP2, FOXN2, APOOL, PPWD1, CDH20, FAR1, RMDN2, TNFRSF19, IFITM2, ZFP36L1, FXN, CHST3, CHTF18, PPP2R2A, DCP2, SUMF2, IRAK1, NSUN7, CA14, SMC6, TMEM243, TAFA4, PHGDH, USP12, CHEK2, DUSP14, MSH3, ORC2, TOB1, IGF2BP2, YAF2, SPR, RNF138, XPOT, MCM3, PLPPR1, SIAH3, HES1, CENPT, TCF19, DDIAS, RANBP17, CRCP, AHCTF1, RSPH3, HEY1, TMEM223, UBE2V1, GLIS3, ACSL3, ACAD8, RPRM, AEBP2, NR1D2, RANBP1, ETFDH, TOR1AIP1, RALY, MIGA1, KCTD15, SNRPA, NHLH1, TRAF5, NSMCE2, NFIA, FKBP10, FAM167A, ING1, NUFIP2, DMRT3, HAUS5, PKN3, TJP1, GXYLT1, SERP1, STK38, CTPS1, LGALS4, CMTM1, CEBPD, COBL, ELN, FGFR1OP2, B3GNT6, CKS1B, ISOC1, PRIM1, RECQL4, SMYD2, DECR1, POLE3, LARP1B, FAM184A, ZIC2, SMIM13, CUBN, GALM, DENND6A, NHS, CCDC24, MARCHF5, AADAT, PIMREG, LMNB1, INCENP, IGFBP2, PIP4K2A, NUP85, SYTL4, MOB1A, P3H2, TP53, INTS7, CCDC102A, SDC1, CDO1, SLC52A2, AGBL4, SLC35G2, TRIM37, TANK, CISD2, DLG1, FNTB, CPOX, SMN1, CBX5, LSM14A, NRP2, PPAT, DSN1, TFAM, NAB1, ING2, CRAMP1, MCM7, MPDZ, ADGRA3, COL21A1, STAG2, STEAP3, BUB3, SUCLG2, POLD2, NCSTN, ESRP2, RHPN1, SASS6, ID4, SPATA13, CYSTM1, ERVFRD-1, SUSD1, ORC3, CCNC, B3GNT5, MTHFD2, NCAPH2, ELOVL6, OTUD4, UNCX, AUNIP, ID1, CYBA, OMA1, CLINT1, HERC4, KLHDC8B, YARS1, KMT5A, RNH1, RPP30, UGGT2, CRYL1, FSTL1, SLC5A3, TIMELESS, IKBIP, LSM12, ERCC8, CYB5R2, KNL1, TBL1X, SEPTIN8, KCTD20, MCM5, SHCBP1, ORC6, KHDRBS3, RAD51, ELP4, ZNF184, DUSP16, SMC1A, CPNE2, RARS2, MYCN, TMEM267, GINS4, CNTLN, NHP2, C5, PMFBP1, DACH1, LARP4, CCNQ, RHNO1, MYB, PCSK6, SPIDR, EFNB1, PLVAP, ZNF568, RCC1, CCND1, NFYB, TRIM5, MANEA, SMO, PSPH, TAF9B, EML3, CPSF4, FERMT2, DSP, ELAVL1, AASS, RHBG, ACLY, FAM120A, ANKRD61, TGFB3, EZH2, ESCO2, NIPSNAP2, CARNMT1, ALCAM, GPATCH8, SPPL2A, MAPKAPK3, FAM111A, CDKN2C, ERH, SLC7A1, KIF11, PLAG1, AKR1E2, TMEM64, PARL, KCTD3, RAD54L, CALML4, DEDD2, IPO5, MELK, MYH11, RASEF, FANCM, FGFR1, NPC2, FAAP24, DCLRE1A, E2F8, USP10, ZNF483, GSTM1, TMC5, CRB2, ZNF664, ZNF800, EXTL2, RNF217, ADSL, DNA2, WTIP, ANGPT1, TMEM98, WDR41, SP1, TCEAL8, RCL1, SS18, BEND7, IGFBP3, KDELR2, RUMY1, GUF1, KLHL14, SLITRK2, CNTNAP3, RAB5A, FANCC, CIP2A, LOC102724560, SLC30A10, PPP2R1B, MCM4, DGKG, CENPM, KIF18A, FANCD2, DHCR24, SPC25, TRIP13, UBAP1, CENPI, NUP37, SEH1L, TEX10, NAMPT, GEMIN6, PLAGL1, TMTC3, PSIP1, POGLUT3, TUBE1, GAS1, AGA, GEN1, CLCN5, PARD3B, TWSG1, CREB5, HELLS, VIM, NFATC2IP, LINGO2, LRIG1, INTS6, RFXAP, CILP, POLQ, B4GALT6, ELOVL2, CEP78, FBXO34, SMAD5, JPH1, TACC3, RAD51B, DOCK1, SOX21, ATAD2, DBI, HROB, PSAT1, OLFML3, GK, CEP55, KDM3A, FKBP4, RNF145, ING5, CDCA8, GSTM3, NES, EXOSC9, EFL1, SLC37A4, FAM76B, BRCA1, SLBP, ADK, ACSL1, DNLZ, MAK, FLNA, GHR, CHST14, SH3RF1, PLPP3, RBM19, GLI3, PTBP1, SAXO6, RNASEH2B, RAVER2, IMPA2, SGO2, VASP, MLEC, RHOG, LRR1, STARD4, PET100, KAT2B, DRP2, IGF2BP3, HDHD5, SYNJ2BP, BRPF3, FAM124A, BACH2, TEAD2, NOS1AP, ANKRD6, AHCY, RBM23, POLA1, PRP4K, LAPTM4B, ALG6, WASF3, CAPG, CDK1, MBOAT1, RFX4, PROM1, ANP32B, RMI2, SOCS6, GADD45GIP1, TUBG2, EOMES, PATL1, MAL2, GINS3, HMBS, SMPD2, TRIM24, PDLIM5, UHRF1, CENPL, NXPE3, SAAL1, ITGB8, MEGF10, RAD9A, LFNG, LRRIQ1, CEP72, GPT2, TSPO, PALS1, E2F1, ATP11B, DIMT1, MCM2, BCL2, HTRA3, MSH2, ASPH, PALLD, ZPBP, SALL1, SHISA2, NUMB, E2F6, METTL27, CYYR1, DHX40, TMEM135, TRIB2, CASP7, MAP3K1, MCM10, TK1, ANP32E, GBE1, CAPN6, LIMS1, DRC8, NEMP1, MACROH2A1, BUB1B, NUDCD1, IQCB1, ZBTB46, MMS22L, TCEAL9, NAA40, RBM15, SSX2IP, CHORDC1, GUSB, EIF1AD, PNP, PFAS, GINS1, MACIR, WSCD1, GASK1A, EPB41L2, BTG3, ASF1A, TMEM107, STIL, C1GALT1, TPST1, GKAP1, BORA, MCMBP, CHD1L, MIB1, NPHP1, ZWINT, MOB4, IGSF11, SLC39A1, WDR76, CHD7, COL4A6, PARPBP, NELFCD, CCDC59, ACO1, ZNF322, DNAJC1, EVC2, YAP1, CASQ1, ALDH7A1, MCM8, MCM6, ZWILCH, CDKN1C, PHACTR2, ARAF, CHAF1B, WDR77, RBM38, FEZF2, CCDC15, TYMS, RAP1B, HEATR5A, MICB, PRDM5, REEP3, LRIG3, CPNE3, CSPG4, NR2E1, RFLNA, THUMPD1, BORCS7, RPA2, NUP58, HMGN3, LGALS3, MFAP4, SLC25A37, PRIM2, PRXL2C, LUC7L2, MYBL2, DTL, NUCKS1, DBF4, RPGR, UBXN7, NT5DC2, NAA50, RFC3, ETV4, ATP10B, CPT2, RUVBL1, PEMT, MCAM, PLOD2, GALNT1, IL4R, ITGA4, NDC1, PCLAF, CEP128
